Paper: PMC6708499
Source: Rummagene, which extracts columns of genes from supplementary tables. Genes are given as human symbols even where the study used another organism, and not in the table's order.

Column: v1.xml-Table_1-Factor
Genes (15): TAF1, YY1, FOXA1, EGR1, JUND, MAFK, MAX, E2F6, CREB1, ZNF143, REST, TCF12, GABPA, CTCF, STAT3
